Paper: PMC5928056
Source: Rummagene, which extracts columns of genes from supplementary tables. Genes are given as human symbols even where the study used another organism, and not in the table's order.

Column: 41598_2018_24509_MOESM7_ESM.xlsx-S7d-Unnamed_3
Caption: detailed for Mtb (51), IFNγ_Mtb (129) or IL-4/IL-13_Mtb (91) (Fig. 6a and Supplementary Table **S7**)  Supplementary Table S7
Genes (137): TENT5C USF2 ZMYM5 USP25 HES1 MYC AK4 VSIG8 DACT3 PBDC1 PSEN2 DCBLD2 MKLN1 RIC1 GPR107 REL MID1IP1 TMEM134 TPT1 EDEM3 SENP1 ARFGAP3 ARNT CCT8L2 SYPL1 PPP3CB NAMPT DPH5 PTGS2 DNAJC28 HSP90B1 PLXNA4 USP42 TGIF1 SRCAP SLAMF7 ZNF608 PREX1 TMEM250 USP9X STK26 PRMT1 MID1 DAZAP2 H3-7 SYNJ1 RAB8A CELA3A STARD5 RAET1E CASC3 FBXO48 ZBTB38 TOPORS SFPQ WDFY2 BARHL2 CCT8 RNPS1 VSIG4 SCYL1 DGKD IPO7 ZFP36L1 TRPV2 KLHL25 CGRRF1 RPL24 ZCCHC13 RAB11B TMEM147 ATF3 ADGRB2 XRN1 BRI3 IRF2BP1 THAP12 ZNF281 TNFSF13 MAP3K4 AICDA PTPRC PTPN1 BTF3 TFPI AKAIN1 XYLT2 SEC14L1 IL7 COX10 BRD4 NANOS3 CCDC17 HIC1 SHCBP1L TSPYL2 PTPN18 SETD1B ZBTB11 TRAF7 ANAPC1 TLE1 OTOL1 STARD13 SLC35C1 SERINC3 NIPA2 MRPL39 SMAD7 ETAA1 PDGFA CCDC54 NLRC5 ZBTB10 CERS2 GPR19 HFE ZBTB7B H3C15 SPHK1 RBM26 WNT7A DLGAP4 HAUS5 ZNF653 TRABD GOLGA3 KEAP1 PSTPIP2 CDKN1B TRAPPC5 TRERF1 SEH1L SLC38A10 CSRP1 FLI1 CALM1

Column: 41598_2018_24509_MOESM7_ESM.xlsx-S7d-Unnamed_4
Caption: detailed for Mtb (51), IFNγ_Mtb (129) or IL-4/IL-13_Mtb (91) (Fig. 6a and Supplementary Table **S7**)  Supplementary Table S7
Genes (6): TFPI NAMPT PDGFA ATF3 PSTPIP2 MAP3K4

Column: 41598_2018_24509_MOESM7_ESM.xlsx-S7d-Unnamed_5
Caption: detailed for Mtb (51), IFNγ_Mtb (129) or IL-4/IL-13_Mtb (91) (Fig. 6a and Supplementary Table **S7**)  Supplementary Table S7
Genes (53): CALM1 DAZAP2 RPL24 PRMT1 SPHK1 SLAMF7 ANAPC1 RAB8A PSTPIP2 PSEN2 AKAIN1 TFPI MAP3K4 COX10 NAMPT SERINC3 ATF3 TNFSF13 GOLGA3 USP25 SYPL1 WDFY2 CERS2 ZNF281 TSPYL2 BRI3 TRPV2 STK26 DPH5 TGIF1 AK4 USP42 HFE RNPS1 XRN1 STARD5 PREX1 CASC3 MYC PTGS2 BTF3 PDGFA PTPRC TMEM134 MKLN1 TLE1 ZFP36L1 KEAP1 NLRC5 SEH1L RBM26 PTPN1 TRAPPC5

Column: 41598_2018_24509_MOESM7_ESM.xlsx-S7d-Unnamed_9
Caption: detailed for Mtb (51), IFNγ_Mtb (129) or IL-4/IL-13_Mtb (91) (Fig. 6a and Supplementary Table **S7**)  Supplementary Table S7
Genes (35): TRAF7 SLC38A10 USF2 PBDC1 MYC XYLT2 H3C15 MID1IP1 TFPI THAP12 CGRRF1 DGKD TRABD ZBTB7B TRPV2 TSPYL2 RNPS1 EDEM3 PTPRC ETAA1 RAB11B NLRC5 KEAP1 PREX1 TENT5C NAMPT ZNF653 PTPN18 PTGS2 DLGAP4 SCYL1 TOPORS BTF3 TPT1 KLHL25

Column: 41598_2018_24509_MOESM7_ESM.xlsx-S7d-Unnamed_11
Caption: detailed for Mtb (51), IFNγ_Mtb (129) or IL-4/IL-13_Mtb (91) (Fig. 6a and Supplementary Table **S7**)  Supplementary Table S7
Genes (9): GPR19 SEC14L1 MKLN1 SFPQ NAMPT PTGS2 EDEM3 ATF3 VSIG4
